Gene lists read by software from the paper's tables and supplementary files (Rummagene). Names were converted to human gene symbols, whatever the organism studied; row order is not kept.

Genes (207): MPZL3 CR1 SYNPR SDK1 GNG7 ZFP36L1 BACH2 SLC39A8 CUL9 NRG1 CFI SLC24A4 EPHA1 MEF2C DCC TNFSF14 RGS7BP C9orf72 NEK7 GPR26 ACBD4 PITPNM2 SP140 CHCHD3 SOX6 IL7R MS4A2 IFT54 RASD1 SMAD5 ERC2 ASTN2 SHISA6 ZCCHC2 CASS4 CSMD1 DENND1A TFAP2B RAD51B INPP5E CAMTA1 BCAS2 ADAMTS4 SH3BP2 TRPS1 MAPK1 EXD3 SOX5 CTRB2 PHACTR1 CTNNA2 TMEM229B CRB1 TRAF3 CD58 CHST12 CETP B3GLCT FAM47E-STBD1 PRKCB TANC2 RTN1 ROBO2 ARHGAP21 BATF ZMIZ1 RGS16 KSR2 JHY PITPNC1 MSRA C3 MYO16 NPLOC4 HNRNPD INAVA ACAD10 NDUFAF2 LEF1 USP34 ADGRL3 ASB1 ATE1 CA10 SEMA6A STAT3 PPP2R3A FBXL17 SEC11C RASL10B PDE10A AP2B1 ZBTB16 ZBTB41 FTO CLPTM1 UTRN CTC1 HCRTR2 BEGAIN SNCA MUC19 DAB1 SLC24A3 GPC6 NOL4 NMT1 HIP1R KNDC1 TACC2 NCOR1 PTPRD DSG2 TCF20 BIN1 ABHD6 UNC13A CDC25C SP4 FAF1 COL8A1 CLU DDI2 ABCA7 RIT2 NECTIN2 PRPF3 CLEC16A MPV17L2 MAML3 ARRDC1 SGCZ ALDH1A2 PDE1C SYN3 PRAG1 DYNC1I1 EGR2 BAG3 FOXP2 PCSK2 PTPRJ PICALM TRIM14 USP49 SLC6A3 PLCL1 TRPC6 PDE4B BTBD16 MLLT10 TET1 STAG1 CYP24A1 FGFRL1 CD86 MAD1L1 CUX1 HSD17B12 ST18 NRXN1 CAMKMT HTRA1 CMKLR2 AK5 EFCAB13 PAM HDAC4 TRIM26 CNTN4 DRD2 GPNMB MAP2 PTK2B TCF4 MERTK ADAM10 EXOC4 DGKG BBX KCNIP4 NEK6 TNRC6B NOVA1 SEMA6D TFEC MCCC1 DRD3 YWHAZ GNAO1 CADM2 PHGDH SORCS3 ADGRL4 SCAND3 PMFBP1 GRM5 BICC1 EVI5 AKAIN1 INKA2 INPP5D PPM1L SORL1 SUPT20H PILRA PATJ
Column: Table_1.xlsx-Supplementary_table_3-Unnamed_2
Caption: failed to show correlation of any of the NDDs with sleep or pain-related traits (**Supplementary Table 1**)  Click here for additional data file

Paper: PMC9108392
